Source: Rummagene, which extracts columns of genes from supplementary tables. Genes are given as human symbols even where the study used another organism, and not in the table's order.

Genes (17): ALDH1B1, APP, CES2, ESR1, F3, FGF1, HIF1A, HSPA5, IL2, IL6, LGALS3, MMP9, NFKB1, P4HB, RELA, SLC5A1, VEGFA
Column: peerj-10-14171-s007.docx-0-Unnamed_0
Caption: 9. Moreover, the binding energy of each pair of compound–target complex is provided in **Table S5**  Binding energy of each pair of compound-target complex  Click here for additional data file

Genes (219): ABCB1, ABCC1, ABCC2, ABCG2, ACHE, ACLY, ACP1, AKR1B1, AKR1B10, AKR1C1, AKR1C2, AKR1C3, AKR1C4, ALDH1A2, ALDH1B1, ALDH2, ALOX12, ALOX5, ALPI, AMY1A, AMY2A, ANTXR2, APP, B4GALT1, BACE1, BCL2A1, CA1, CA12, CA13, CA14, CA2, CA3, CA4, CA5A, CA5B, CA6, CA7, CA9, CBR1, CBS, CD22, CD69, CD81, CES1, CES2, CREB1, CRYAB, CTRC, CTSV, CXCL12, CYP19A1, CYP1A1, CYP1B1, CYP2C8, DAPK1, DDO, DNMT3B, DPP4, EIF4H, ELAVL1, ELAVL3, EPHX2, ERAP1, ERN1, ESR1, ESR2, F10, F3, FGB, FGF1, FGF2, FTO, FUT4, FUT7, GAA, GABRB1, GJB2, GLB1, GLO1, GLRA3, GLRB, GPR35, GSR, GSTO1, HIF1A, HIF1AN, HMGB1, HRAS, HSD11B1, HSD11B2, HSD17B14, HSD17B3, HSPA1A, HSPA5, HSPD1, HSPE1, IDO1, IGF2R, IGFBP1, IGFBP2, IGFBP3, IGFBP4, IGFBP5, IGFBP6, IKBKG, IL2, IL6, IMPDH1, IMPDH2, KCNB1, KCND3, KDM2A, KDM3A, KDM4D, KDM4E, KDM5C, KLK2, KLK7, LGALS1, LGALS3, LGALS4, LGALS8, LGALS9, MAG, MAOA, MAOB, MAPT, MCL1, MGAM, MMP1, MMP2, MMP9, MPG, MYOC, NEK6, NEU3, NFE2L2, NFKB1, NMUR2, NOX4, NQO1, NR0B2, NR4A1, NRAS, ODC1, P2RY14, P2RY4, P2RY6, P4HA1, P4HB, P4HTM, PADI3, PADI4, PARP15, PDE4D, PGAM1, PGD, PGF, PIN1, PLAA, POLA1, POLB, POLH, POLI, PRKCA, PRKCE, PTP4A3, PTPN1, PTPN11, PTPN12, PTPN2, PTPN6, PTPRS, RARA, RARB, RARG, RASGRP1, RASGRP3, RELA, RGS17, RPS6KA3, SELE, SELL, SELP, SERPINE1, SI, SIRT5, SLC22A6, SLC28A3, SLC37A4, SLC5A1, SLC5A11, SLC5A2, SLC5A4, SLC7A11, SLCO1B1, SMAD3, SRD5A2, ST3GAL3, ST6GAL1, STK17B, SUZ12, TAS2R31, TCF4, TDP1, TLR1, TNNC1, TNNI3, TNNT2, TOP1, TOP2A, TPMT, TTR, TUBB1, TYR, UBE2N, VEGFA, XDH, YARS1
Column: peerj-10-14171-s005.xlsx-Sheet1-Name
Caption: were retained for further study. The detailed information on the targets is provided in **Table S3**  NAFLD-related protein targets  Click here for additional data file

Genes (16): ALDH1B1, APP, CES2, ESR1, F3, FGF1, HIF1A, HSPA5, IL2, IL6, LGALS3, MMP9, P4HB, RELA, SLC5A1, VEGFA
Column: peerj-10-14171-s006.docx-0-Gene
Caption: target protein was obtained from previous research or the active cavities detected in DS (**Table S4**)  Docking site of each target protein  Click here for additional data file

Genes (971): A2M, AACS, AATF, ABCA1, ABCB11, ABCB4, ABCC2, ABCC3, ABCD1, ABCG1, ABCG5, ABCG8, ABHD5, ABO, ACACA, ACACB, ACAT1, ACE, ACE2, ACLY, ACOT13, ACOX1, ACSL1, ACSL4, ACTB, ACTR5, ADAM17, ADAMTS13, ADAMTS9, ADH1A, ADH1B, ADH4, ADIPOQ, ADIPOR1, ADIPOR2, ADM, ADRB2, AEBP1, AFP, AGER, AGT, AGTR1, AHCY, AHR, AHSA1, AHSG, AIMP2, AIRE, AKR1A1, AKR1B1, AKR1D1, AKT1, AKT2, ALB, ALDH1A1, ALDH1B1, ALDH2, ALDH4A1, ALDOB, ALLC, ALOX12, ALOX15, ALOX5, ALPP, AMD1, ANGPT1, ANGPT2, ANGPTL2, ANGPTL6, ANGPTL8, ANPEP, AOX1, APLN, APOA1, APOA2, APOA5, APOB, APOC3, APOE, APOF, APOO, APP, APPL1, APPL2, APRT, AQP7, AQP9, AR, AREG, ARG2, ARID4B, ARNT, ARRB1, ARRDC3, ARV1, ASNS, ASRGL1, ATF2, ATF3, ATF4, ATG5, ATG7, ATN1, ATP5F1B, ATRNL1, AVP, AZGP1, B3GAT1, BAAT, BAX, BCAT1, BCHE, BCL2, BCL2A1, BCO1, BCO2, BEST1, BGLAP, BHLHE23, BLVRA, BMAL1, BMP4, BMP8B, BMS1, BNIP3, BRD2, BRD4, BTBD8, C1QL3, C1QTNF1, C1QTNF3, C1QTNF9, C3, CALCA, CALCR, CAMKK2, CAP1, CARD6, CASP1, CASP3, CASP8, CAT, CAV1, CBR1, CCHCR1, CCL17, CCL19, CCL2, CCL20, CCL27, CCL5, CCN2, CCN3, CCN4, CCNC, CCR2, CCRL2, CD14, CD163, CD24, CD36, CD44, CD5L, CD68, CD82, CDC42, CDH1, CDK4, CDK8, CDKN2A, CEACAM1, CEBPA, CEL, CERS2, CES1, CES2, CETP, CHCHD6, CHDH, CHIT1, CHPT1, CHRM3, CHUK, CIDEA, CIDEC, CILP2, CISD2, CLCN2, CLOCK, CMKLR1, CNBP, CNR1, CNR2, COASY, COL13A1, COL1A1, COL3A1, CORIN, COX5A, COX8A, CP, CPEB4, CPN1, CPOX, CPS1, CPT1A, CPT1C, CPT2, CRACR2A, CREB1, CREB5, CREBBP, CRK, CRMP1, CRNKL1, CROT, CRP, CRTC1, CSF2, CSF3, CSF3R, CTF1, CTNNA1, CTNNA3, CTNNB1, CTRL, CTSB, CTSD, CTSG, CTSS, CWF19L1, CXCL10, CXCL16, CXCL5, CXCL8, CXCL9, CXCR2, CXCR6, CYBA, CYBB, CYP17A1, CYP19A1, CYP1A1, CYP1A2, CYP27B1, CYP2A6, CYP2B6, CYP2D6, CYP2D7, CYP2E1, CYP2J2, CYP2R1, CYP3A4, CYP4A11, CYP4F2, CYP4F3, CYP51A1, CYP7A1, CYP8B1, DAPK2, DBP, DDAH1, DDOST, DDX60L, DECR1, DENR, DGAT1, DGAT2, DHCR7, DHDDS, DHRS11, DIO3, DKK1, DLAT, DLK1, DMD, DMGDH, DNAJB9, DNLZ, DNM1L, DPP4, DPYSL3, DSPP, DUOX1, DUOX2, DUSP12, DUSP26, DUSP9, EBP, ECD, EDA, EEF1A1, EGF, EGFR, EGLN1, EGR1, EHBP1L1, EHMT1, EIF2AK1, EIF2AK3, EIF2AK4, EIF4E, ELANE, ELAVL2, ELOVL2, ELOVL6, ENHO, ENO3, ENPP1, EPAS1, EPHB2, EPHB6, EPO, ERBB4, ERBIN, ERLIN1, ERN1, ESR1, ESRRA, ESRRB, EZH2, F2, F2RL1, FABP1, FABP2, FABP4, FABP5, FADS1, FADS2, FAM3A, FAM3B, FAS, FASN, FAT1, FBL, FBN1, FBXW7, FCGR2B, FCGR3A, FCGR3B, FDFT1, FETUB, FFAR2, FFAR4, FGF1, FGF19, FGF20, FGF21, FGF23, FGFBP3, FGFR4, FGL1, FGR, FLII, FNDC5, FOLR2, FOS, FOSB, FOSL1, FOSL2, FOXA1, FOXA2, FOXO1, FOXO3, FST, FSTL3, FTO, G6PC1, GABPA, GALR1, GATAD2A, GATM, GC, GCG, GCGR, GCK, GCKR, GCLC, GDE1, GDF15, GDNF, GGPS1, GGT1, GGTLC1, GGTLC3, GH1, GIP, GLB1, GLI2, GLP1R, GLP2R, GLRX, GLUL, GNA12, GNAI3, GNAO1, GNMT, GOLGA6A, GORASP1, GOT2, GPBAR1, GPC3, GPC4, GPI, GPR119, GPR31, GPS2, GPT, GPX1, GRAP2, GRK2, GRN, GSDMD, GSK3B, GSTA1, GSTM1, GSTM2, GSTP1, GSTT1, H2AX, HACD1, HADH, HADHB, HAMP, HCAR2, HCFC1, HDAC3, HFE, HIF1A, HJV, HKDC1, HLA-A, HLA-C, HLA-DQA1, HLA-DQB1, HLA-DQB2, HLA-DRB1, HMGB1, HMOX1, HNF4A, HNRNPM, HORMAD2, HOXD13, HP, HPGDS, HPSE, HRG, HSD11B1, HSD17B13, HSD17B7, HSP90AA1, HSPA1A, HSPA1B, HSPA4, HSPA5, HSPA8, HSPG2, HTR2A, HYCC1, IDH2, IFNA1, IFNA13, IFNA2, IFNG, IFNL3, IFNL4, IFTAP, IGF1, IGF2, IGFALS, IGFBP1, IGFBP2, IGFBP4, IGFBP7, IKBKB, IKBKG, IL10, IL17A, IL17RA, IL18, IL1A, IL1B, IL2, IL20, IL22, IL25, IL3, IL37, IL4, IL6, INPP5D, INS, INSIG1, INSIG2, INSR, INTU, IRF2BP2, IRF3, IRGM, IRS1, IRS2, ISYNA1, ITCH, ITGAM, ITGB1, ITIH4, ITPR2, JAG1, JAK1, JAK2, JAZF1, JUN, JUNB, JUND, KCTD17, KEAP1, KLB, KLF6, KLK3, KRT18, KRT8, LAMA1, LATS2, LBP, LCAT, LCN2, LCP1, LDLR, LECT2, LEP, LEPR, LGALS14, LGALS3, LGALS3BP, LIF, LILRB4, LIPA, LIPE, LITAF, LNPEP, LOC102724197, LOXL2, LPIN1, LPL, LRP6, LRPPRC, LRRC7, LTF, LUC7L3, LUM, LYPLAL1, MAK16, MAP2K7, MAP3K5, MAP3K7, MAP3K8, MAPK1, MAPK14, MAPK3, MAPK8, MARCHF8, MAS1, MAT1A, MAT2B, MBD2, MBOAT7, MBTPS1, MBTPS2, MC4R, MCF2L, MEFV, MERTK, MET, MFAP1, MFN2, MGLL, MIF, MKRN1, MLKL, MLXIP, MLXIPL, MLYCD, MMD, MMP1, MMP13, MMP2, MMP9, MOGAT3, MOK, MPI, MPO, MPRIP, MPST, MRC1, MST1, MT-ND6, MT1B, MTHFR, MTMR11, MTOR, MTTP, MUC1, MYC, MYD88, MYDGF, MYLIP, MYOM2, NAAA, NADK2, NAMPT, NAT10, NBN, NCAN, NCF1, NCOA2, NEU1, NFE2L2, NHS, NLRC4, NLRP2, NLRP3, NLRX1, NMU, NNMT, NOG, NOS2, NOS3, NOTCH1, NOX1, NOX4, NPC1L1, NQO1, NR0B2, NR1H3, NR1H4, NR1I2, NR1I3, NR2E1, NR3C1, NR3C2, NR4A1, NR5A2, NRF1, NRG4, NSD1, NTS, NUCB2, NUDT11, OCLN, OPN1LW, OR10A4, ORAI1, OSBPL3, OSBPL5, P2RX5, P4HA1, PAG1, PAPPA, PARP1, PARP2, PARVB, PC, PCBP4, PCK1, PCSK9, PDGFRB, PDIA3, PDIK1L, PDK4, PDLIM3, PEMT, PGAP6, PGRMC1, PHLPP2, PIGR, PIK3CA, PIK3CB, PIK3CD, PIK3CG, PIK3R3, PITX3, PIWIL2, PKM, PKNOX1, PLA2G6, PLA2G7, PLCG1, PLG, PLIN2, PLIN3, PLIN5, PLK4, PLPP7, PLPPR4, PLTP, PMCH, PNO1, PNPLA2, PNPLA3, POLDIP2, PON1, POSTN, PPARA, PPARD, PPARG, PPARGC1A, PPARGC1B, PPIF, PPIG, PPP1R3B, PPP1R3C, PRDX4, PRDX5, PRF1, PRKAA1, PRKAA2, PRKAB1, PRKACA, PRKCA, PRKCB, PRKCD, PRKCE, PRKDC, PRL, PRLR, PRMT1, PRMT3, PRPF31, PRRT2, PRTN3, PTBP1, PTEN, PTGFRN, PTGS1, PTK2B, PTPA, PTPN1, PTPN6, PTPRC, PTPRD, PTX3, PWWP3A, RAG2, RARA, RARRES2, RBMS3, RBP4, RCBTB1, RDX, RELA, REN, REPIN1, RETN, RIPK1, RIPK3, RLN2, RNF19A, ROCK1, RPS6KB1, RTCA, RTL1, RUNX2, S100A4, S100A8, S1PR1, SACK1A, SAMM50, SARM1, SAV1, SCARB1, SCD, SCP2, SELENBP1, SELENOP, SELL, SELP, SELPLG, SEMA6A, SERPINA1, SERPINA4, SERPINB2, SERPINB6, SERPINE1, SESN2, SETD2, SETMAR, SFRP4, SFRP5, SHBG, SIGLEC1, SIGLEC7, SIK1, SIRT1, SIRT2, SIRT3, SIRT4, SIRT6, SLC10A1, SLC10A2, SLC13A1, SLC13A5, SLC17A5, SLC25A13, SLC26A3, SLC27A2, SLC27A5, SLC2A1, SLC2A12, SLC2A2, SLC2A4, SLC2A8, SLC31A1, SLC35A2, SLC38A8, SLC3A2, SLC40A1, SLC47A1, SLC52A1, SLC5A2, SLC6A2, SLC7A5, SLPI, SMAD7, SMN1, SMN2, SMOC2, SMPD1, SMUG1, SMURF1, SNAI1, SOCS1, SOCS3, SOD1, SOD2, SORBS1, SORD, SORT1, SOST, SP1, SP4, SPARC, SPINK1, SPP1, SPRR2A, SPTBN1, SPX, SQLE, SQSTM1, SREBF1, SREBF2, SRRM2, SRSF3, ST3GAL4, STAM, STAR, STAT1, STAT3, STAT5A, STAT5B, STAT6, STC2, STEAP4, STING1, STK11, STK25, SULT1E1, SYT1, TBK1, TBL1Y, TCF7L2, TEK, TERT, TET2, TFAM, TFEB, TFF3, TG, TGFB1, TGFB1I1, THRSP, TIMD4, TIMM8A, TIMP1, TIMP2, TIMP3, TIPARP, TLL1, TLR1, TLR2, TLR4, TLR6, TM6SF2, TM7SF2, TMBIM1, TMC4, TMED2, TMEFF2, TMPO, TMPRSS11D, TMPRSS6, TNC, TNF, TNFAIP3, TNFRSF11B, TNFRSF1A, TNFRSF1B, TNFSF10, TNFSF11, TNFSF13B, TNFSF14, TOR1AIP1, TP53, TP53BP1, TP63, TPO, TRAF3, TRAPPC9, TREH, TREM1, TRERF1, TRIB1, TRIB3, TRIM24, TRPC4AP, TRPV1, TRPV4, TSPO, TWIST2, TXNIP, TXNRD3, UBQLN4, UCP1, UCP2, UCP3, UGT1A1, UGT1A10, UGT1A4, UGT1A6, UGT1A7, UGT1A8, UGT2B4, UNC5B, UROD, USP10, USP4, UTRN, VCAM1, VDR, VEGFA, VEGFC, VIP, VLDLR, VSIG4, WNK1, WNT3A, WWTR1, XBP1, XIAP, XPO4, XPR1, YAP1, YME1L1, YY1, ZBTB16, ZBTB38, ZFP90, ZGLP1, ZHX2, ZNF267, ZNF300, ZNF512
Column: peerj-10-14171-s004.xlsx-DisGENET-Gene
Caption: (Keiser et al., 2007). The predicted protein targets of SGXZ decoction are listed in **Table S2**  The predicted protein targets of SGXZ decoction  Click here for additional data file

Genes (985): AATF, ABCB11, ABCB7, ABCC2, ABCC3, ABHD5, ABHD6, ABO, ACACA, ACACB, ACADL, ACADM, ACE, ACHE, ACOX1, ACSL1, ACSL3, ACSL5, ACTB, ACTC1, ACTR2, ACTR3, ACVR2B, ADAMTS9, ADCY10, ADD1, ADH1B, ADH1C, ADH4, ADH5, ADH7, ADIPOQ, ADIPOR1, ADIPOR2, ADRB2, ADRB3, AEBP1, AFP, AGER, AGRP, AGT, AGTR1, AHNAK, AHSA1, AHSG, AIFM1, AKR1A1, AKR1B10, AKT1, ALB, ALDH1B1, ALDH2, ALDH9A1, ALK, ALOX12, ALPP, AMFR, ANGPTL2, ANGPTL3, ANGPTL4, ANGPTL8, ANKK1, ANXA2, ANXA6, AOC3, AOX1, AP2A1, AP2A2, AP2B1, APLN, APOA1, APOA2, APOA4, APOA5, APOB, APOC2, APOC3, APOE, APP, AQP3, AQP9, ARPC1B, ARPC2, ARPC4, ARSA, ASL, ASS1, ATAD3A, ATF4, ATF6, ATM, ATP1A1, ATP2A2, ATP5F1B, ATP7B, ATXN2L, AUP1, AVP, B2M, BBC3, BCL2, BDNF, BGLAP, BIRC2, BIRC3, BMP6, C1QTNF1, C1QTNF3, C1QTNF9, C3, CA1, CACNA2D1, CAD, CALD1, CAMKK2, CAND1, CANX, CARD6, CASP3, CASP9, CAT, CCAR2, CCK, CCL19, CCL2, CCL20, CCL21, CCL4, CCL5, CCN2, CCN4, CCND1, CCR2, CCT2, CCT3, CCT4, CCT5, CCT8, CD14, CD274, CD28, CD34, CD36, CD40, CD40LG, CD44, CD59, CD68, CDH2, CDKN1A, CDKN2A, CEACAM1, CEBPA, CEBPB, CEL, CELF5, CES2, CETP, CFD, CFL1, CFLAR, CFTR, CHIT1, CHST2, CHUK, CIDEC, CISD2, CKAP4, CLGN, CLOCK, CLTC, CLU, CNP, CNR1, CNR2, COG2, COL13A1, COL1A1, COL3A1, COLGALT1, COMT, COP1, COPA, CP, CPA1, CPB2, CPN1, CPS1, CPT1A, CRABP2, CRACR2A, CREB1, CRH, CRP, CRTC1, CTNNB1, CTPS1, CTRC, CTSB, CTSS, CUL3, CWF19L1, CXCL10, CXCL16, CXCL8, CXCR2, CYBA, CYBB, CYCS, CYGB, CYLD, CYP17A1, CYP1A1, CYP1A2, CYP2A6, CYP2B6, CYP2C19, CYP2C8, CYP2C9, CYP2D6, CYP2E1, CYP2U1, CYP3A4, CYP3A5, CYP46A1, CYP4A11, CYP4F2, CYP7A1, DARS1, DCLK1, DDIT3, DDX1, DDX17, DDX3X, DDX46, DDX5, DDX60L, DEFA1, DGAT1, DHCR24, DHX15, DHX9, DKK1, DMGDH, DNAJA1, DNAJB11, DNAJC11, DNAJC15, DNASE1, DNMT1, DPM1, DPP4, DRD2, DRD4, DUSP14, DUSP26, E2F1, EBNA1BP2, ECHS1, EDA, EDC4, EEF1A1, EFTUD2, EGFR, EGR1, EHBP1L1, EIF2AK3, EIF2AK4, EIF2S1, EIF3B, EIF3E, EIF3F, EIF3L, EIF4A1, EIF4A2, EIF4A3, EIF4G1, ELANE, ELOVL6, ENHO, ENPP2, EPAS1, EPRS1, ERLIN1, ERLIN2, ERN1, ESM1, ESR1, F2, F3, FABP1, FABP2, FABP4, FADS1, FADS2, FADS3, FAF2, FAM174A, FAM3A, FAM3B, FARP1, FARSA, FAS, FASLG, FASN, FBXW7, FDFT1, FETUB, FFAR4, FGB, FGF19, FGF21, FGFR4, FGL1, FGL2, FLT1, FN1, FNDC5, FOXA1, FOXA2, FOXO1, FOXO3, FOXP2, FOXP3, FST, FTL, FTO, G0S2, G6PC1, GAD1, GAL, GALE, GANAB, GARS1, GAST, GC, GCG, GCK, GCKR, GCLC, GCN1, GDF15, GFAP, GFER, GFPT1, GGT1, GH1, GHR, GHRL, GLP1R, GLT8D2, GLUD1, GNMT, GOLM1, GOT1, GOT2, GPBAR1, GPC4, GPD2, GPI, GPLD1, GPNMB, GPT, GPT2, GPX1, GREM1, GRIN2A, GRN, GSK3B, GSR, GSS, GSTK1, GSTM1, GSTP1, GSTT1, H1-4, H2BC11, H2BC18, H4C1, H4C11, H4C12, H4C13, H4C14, H4C15, H4C2, H4C3, H4C4, H4C5, H4C6, H4C8, H4C9, H6PD, HADHA, HAMP, HBA1, HBB, HBG2, HCAR2, HCFC1, HDAC8, HERC4, HFE, HGF, HIF1A, HJV, HKDC1, HLA-DQB1, HMCES, HMGB1, HMGCR, HMOX1, HNF1A, HNF4A, HNMT, HNRNPA1, HNRNPA3, HNRNPC, HNRNPF, HNRNPH1, HNRNPK, HNRNPL, HNRNPM, HNRNPU, HNRNPUL1, HP, HRH2, HS3ST1, HSD11B1, HSD17B1, HSD17B11, HSD17B13, HSD3B7, HSP90AA1, HSP90AB1, HSPA5, HSPA6, HSPB1, HSPD1, HSPH1, HTR1A, HTR1B, HTR1D, HTR2A, HTR7, HUWE1, HYOU1, IARS1, IBTK, ICAM1, IDH1, IFNA1, IFNA2, IFNG, IFNL3, IFNL4, IGF1, IGF1R, IGF2BP1, IGF2R, IGFBP1, IGFBP2, IGFBP3, IHH, IKBKB, IL10, IL11, IL13, IL13RA2, IL17A, IL18, IL18BP, IL1A, IL1B, IL1R1, IL1RN, IL21, IL22, IL2RA, IL4, IL6, IL6R, IL6ST, ILF2, ILF3, IMMT, INHBA, INS, INSIG1, INSIG2, INSR, IRF3, IRF7, IRGM, IRS1, IRS2, ITPA, ITPR2, JAZF1, JCAD, JMJD1C, JRKL, JUN, KDM4B, KEAP1, KHK, KLF6, KRT18, KRT8, LATS2, LCAT, LCN2, LCP1, LCT, LDLR, LEP, LEPR, LGALS3, LGALS3BP, LIPA, LIPC, LIPE, LMNA, LOX, LOXL2, LPIN1, LPL, LRP6, LRPPRC, LRRFIP2, LTBP3, LUM, MACROD2, MAG, MALRD1, MAOA, MAOB, MAP1LC3B, MAP3K11, MAP3K5, MAP3K7, MAP3K8, MAPK8, MAPK9, MAPT, MARS1, MAT1A, MATR3, MBOAT7, MBP, MCHR1, MCM3, MCM5, MCM7, MDM2, MEFV, MERTK, MGMT, MIF, MLXIPL, MMP1, MMP2, MMP9, MOGAT2, MPI, MPO, MSBP1, MSBP2, MSR1, MT-ND6, MTHFR, MTOR, MTTP, MYBBP1A, MYC, MYD88, MYH10, MYH14, MYH9, MYL6B, MYO18A, MYO1B, MYO1C, MYO1D, MYO6, NAGS, NAMPT, NAT2, NCAN, NCOA1, NDUFS1, NFE2, NFE2L2, NFKB1, NGF, NLRC4, NLRP2, NLRP3, NMBR, NNMT, NOS2, NOTCH1, NOX4, NPC1L1, NPC2, NPPB, NPY, NR0B2, NR1H2, NR1H3, NR1H4, NR1I2, NR1I3, NR4A1, NR4A2, NR5A2, NRG4, NT5E, NTS, NUCLEOLIN, NUDT21, OGDH, OLR1, ONECUT2, OPRD1, OPRM1, OSTF1, P2RX7, P4HB, PABPC1, PABPC4, PALLD, PANX1, PARK7, PARP1, PARVB, PC, PCBP1, PCBP2, PCK1, PCK2, PCNA, PCSK7, PCSK9, PDCD1, PDCD1LG2, PDE3B, PDGFA, PDGFC, PDGFRB, PDIA3, PDK4, PDPK1, PEG10, PEMT, PEPD, PFKFB3, PGAM5, PHF2, PHGDH, PHLPP2, PIK3CA, PIK3R1, PIN1, PINK1, PKM, PKNOX1, PLA2G2A, PLA2G4A, PLA2G6, PLIN1, PLIN2, PLIN5, PLP1, PLPPR4, PLTP, PNLIP, PNPLA2, PNPLA3, POMC, PON1, POSTN, PPARA, PPARD, PPARG, PPARGC1A, PPIB, PPIG, PPP1CA, PPP1R15A, PRDX1, PRDX4, PRDX5, PREP, PRKAA1, PRKAA2, PRKAB1, PRKAG1, PRKCD, PRKCE, PRKCZ, PRKDC, PRL, PRMT3, PRMT7, PRNP, PRPF8, PRSS1, PRSS2, PSMC2, PSMD1, PSMD2, PTBP1, PTEN, PTGS2, PTPN1, PTPN11, PTPRU, PTX3, PUF60, PZP, QARS1, RAB32, RARRES2, RARS1, RASA1, RB1CC1, RBM14, RBP4, REG1A, RELA, REN, REPIN1, RETN, RGN, RGS5, RIPK1, RNF114, RNF6, ROCK1, RPL10, RPL10A, RPL12, RPL13, RPL17-C18orf32, RPL23A, RPL24, RPL27, RPL3, RPL30, RPL4, RPL5, RPL6, RPL7, RPL7A, RPL8, RPL9, RPLP2, RPN1, RPS11, RPS15, RPS15A, RPS17, RPS18, RPS2, RPS23, RPS27A, RPS3A, RPS4X, RPS6KA3, RPS8, RPS9, RPTOR, RRBP1, RSPO3, RTCB, RTN4, RTRAF, RUVBL1, RUVBL2, RXRA, RXRG, S100A11, S100A9, SAA1, SALL4, SAMM50, SAP18, SCAP, SCD, SCT, SDF2L1, SEC16A, SEL1L3, SERPINA1, SERPINA12, SERPINE1, SERPINF1, SERPINH1, SETD2, SF3B1, SF3B3, SFRP5, SHBG, SHH, SIRT1, SIRT3, SIRT4, SIRT6, SIRT7, SLC17A5, SLC1A3, SLC25A1, SLC25A10, SLC25A11, SLC25A12, SLC25A13, SLC25A15, SLC25A2, SLC25A22, SLC25A3, SLC25A37, SLC27A1, SLC27A2, SLC27A4, SLC27A5, SLC2A1, SLC2A4, SLC38A8, SLC39A14, SLC3A2, SLC40A1, SLC46A3, SLC6A3, SLC6A4, SLC7A3, SLC9A9, SLCO1A2, SLPI, SMAD4, SMAD7, SMARCA4, SMPD1, SNAI2, SNRNP200, SNRPD2, SOCS3, SOD1, SOD2, SOD3, SOST, SP1, SPINK1, SPP1, SPTAN1, SQSTM1, SRD5A2, SREBF1, SREBF2, SRRM1, SRRM2, SRSF1, SRSF4, SRSF6, SRSF7, ST8SIA1, STAT1, STAT3, STAT5A, STEAP4, STING1, STK24, STUB1, STX1A, SUB1, SUCNR1, TARDBP, TBX20, TCF7L2, TCP1, TERT, TET1, TET2, TEX36, TF, TFAP2A, TFR2, TFRC, TGFB1, TGFBR1, TGFBR2, THBS1, THRSP, TIMP1, TIMP2, TJP1, TKT, TLCD4-RWDD3, TLL1, TLR2, TLR4, TLR9, TM6SF2, TMBIM6, TMC4, TMOD3, TMPO, TMPRSS6, TMSB4X, TMT1B, TNC, TNF, TNFAIP3, TNFRSF11B, TNFRSF1A, TNFRSF4, TNFSF10, TNFSF11, TOMM20, TP53, TP53BP1, TPM1, TPM2, TPM3, TPM4, TPT1, TRB, TRIB1, TRIM21, TRIM33, TRIM47, TRIM8, TRPC4AP, TSKU, TSPO, TTR, TUBA1C, TXN, TXNIP, TXNL1, UBD, UBE2D2, UBE2D3, UBQLN4, UBXN1, UCP2, UCP3, UFM1, UGDH, UGT1A1, UGT1A7, ULK1, UQCRB, USF1, USF2, USP10, USP18, USP4, USP7, VAMP2, VCP, VDR, VEGFA, VIL1, VIM, VMA21, VSIG4, VTN, WDR1, WNT3A, WWTR1, XBP1, XDH, XRCC5, YAP1, YARS1, YBX1, YBX3, YIPF1, YIPF6, YTHDC2, YWHAE, YWHAQ, YWHAZ, ZBTB7A, ZP4
Column: peerj-10-14171-s004.xlsx-GeneCards-Gene_Symbol
Caption: (Keiser et al., 2007). The predicted protein targets of SGXZ decoction are listed in **Table S2**  The predicted protein targets of SGXZ decoction  Click here for additional data file

Paper: PMC9657198
